Source: Rummagene, which extracts columns of genes from supplementary tables. Genes are given as human symbols even where the study used another organism, and not in the table's order.

Genes (443): HSPA1B, RBM43, SUMO3, NECTIN3, AKT1, ZBTB8B, GNAQ, IL40, ITPRIPL2, CZIB, WHRN, NKIRAS1, RNF187, EBLN2, CXCL14, BORCS8, NTNG1, SFT2D1, NUDT21, NDUFA1, EIPR1, KMT5A, SON, MAML2, BBS10, LOC107985043, ARL2BP, CYP4X1, GOLIM4, EVC2, TDRD6, MRPL23, NME9, ATP5MJ, STAU2, SEC14L1, FBXL4, HLA-DPB1, TP53INP2, DNAJA2, UBL7, SDHB, PNMA8A, MYL12B, LRP8, LRRC32, VENTX, PDGFA, ZCCHC9, IL1B, RPS19BP1, HSD17B8, TET1, TMC4, IRS1, ZNF853, AP2A1, DLL1, TSNARE1, NPAS3, PSMB3, ABCG1, MTPN, EIF4G2, CHST15, CD96, LRIG1, HYAL2, APOL2, PLAAT3, OVCH1, ASCL1, SPINDOC, TRA2A, HSPA13, LOC124903619, PYCR1, DYNLL1, RPA1, ACAT1, HPDL, TIMM13, USP12, ZNF517, OR10A2, LOC105374341, PTGDR2, LRP6, DBN1, TBC1D10B, UBE2E3, NSDHL, PPARGC1A, MT1F, ANK1, ECSCR, DCST2, NOMO3, CCDC102A, CIMIP2C, PNRC1, PGAM4, TNFSF8, NEUROD2, TNFRSF9, RASSF6, TNXB, EIF3J, PDE2A, MBD5, SORD, CCDC179, PARVB, SCD, OR2L2, KRT33B, DNM3, USP5, CCDC191, ITGB1BP1, CNTN3, MMS22L, PLIN3, NT5C1A, CS, LOC124903067, SEZ6L2, TMIE, ZNRF1, GTF2H2C, GPATCH4, PRIM2, ICMT, TGM2, PYROXD2, HIBCH, CDC7, TMEM109, HELLS, NOTCH2NLB, ACCS, TMPRSS9, ADAM9, ST14, CENPP, YARS1, LRRC37A, CKAP2, CENPS, MEIS3, PTDSS1, RNF175, HOXB3, ANO7, ATP5IF1, CR1, ACAP2, FAAP24, CHRD, HCN2, FAHD2B, GMPS, THBS3, GSTM5, UBAP1L, B3GNT4, CHAMP1, PNMA8B, DSCC1, HSD17B3, MZT2B, KCNQ3, SLC4A4, CPPED1, HNF4G, SERF1A, CNN1, SLC16A1, PLCL2, BOP1, HIGD2B, MAP2, VARS1, COX6B1, ITPR2, ANKK1, PRRG4, VSTM4, PTBP1, ADAMTSL4, TRAK1, CHCHD5, LRGUK, GGT1, TMEM86A, EBNA1BP2, TPD52L1, KANSL1L, MYCN, QNG1, TFPT, CTSW, MSC, TGFBR1, SPON1, GPR150, TRMT112, SLFN5, MICA, PRKACA, NDUFA11, DCTN3, PSG6, OSCP1, MPHOSPH9, PPP2R2C, CLMP, SMG1, TRAF1, HNRNPK, NDUFB1, SLC17A6, ARHGAP23, NRTN, PDE4D, ABTB3, PLS3, METTL8, CHRNB4, ANXA2, ZNF335, ZNF608, ZHX2, CYP26C1, EDN1, CACNG5, IFT88, PLEKHJ1, CASP6, EVC, H4C6, CD276, TOMM22, COL26A1, ACR, LRCH2, PNPLA7, ISM1, MCOLN3, METTL25, PGAM5, N4BP2L1, DENND4A, EVL, MZB1, CRISPLD1, UST, DAB2IP, COMT, IARS1, LOC124906092, XRCC5, SRP72, WDR12, SUSD3, SEC14L6, HLA-DRA, RPL22L1, LDHA, GUCY2D, RAB7B, ANKRD18A, KIF27, TCF4, PGCKA1, KLRD1, ZNF789, PATL1, FGD6, LOC124904792, AIM2, TTC9, VWA7, GRIK4, CYRIB, ZNF816, TSPAN11, PALB2, UCK2, TRIM47, RASA3, ATP6V1G2, FGB, RAB26, MLH1, SLC25A12, PIF1, ZNF221, RUNX1T1, PXDC1, FBXW10B, COL5A1, GGCT, PSMA5, ZCCHC3, KIF18A, H4C12, ABHD11, NKRF, PTGES3, ARAP2, ESCO2, BEST1, HSPA1A, DISC1, ZC3HAV1L, PMVK, FRMD3, AARS1, NASP, NCKIPSD, CKLF, PLEKHB2, NUP210, KRTAP4-9, RUSC2, POLE, QARS1, HEPHL1, RCC1L, NUP54, MYBPH, PARP9, HLA-DRB1, AGRN, TGFBR2, TARP, KGD4, ALG5, CRYGN, STOML2, TMEM86B, ERAL1, ZNF689, KPNA1, NFKBID, TPT1, TOP1MT, LCP1, HERC4, BAG1, PCGF3, NUDT15, TUBB, NLRP2, GOLGA6C, SDC2, THBS1, VEPH1, PGP, NDUFS5, RPUSD1, SLC39A3, CHCHD1, REXO2, BMPR1B, APOBEC3F, CCDC77, AQP6, TAS2R19, ZDHHC21, ANKMY1, CARMIL3, PFKFB1, LXN, OLA1, CENPO, CRADD, DDR1, IFNG, TNFRSF10C, MFSD12, SLCO4A1, NTF3, ZMIZ1, GPR63, XTBD1, EFHB, GORASP2, PDZD11, TMEM106C, TNFSF9, SNX25, CALU, PTPN20, TIE1, PGM1, PGM3, SRP14, ANKFN1, NFKB2, DCLRE1A, C6orf136, ANAPC15, LDAF1, TMED2, AASS, CAPS, RASGEF1B, SEPTIN8, LSM11, MRPL17, RNFT2, DENND1C, RAB1B, PFDN6, SERF1B, VDAC1, ZFP62, PODNL1, KATNAL1, LOC124904660, HECW2, SLC5A3, NSUN7, SLC39A6, EIF5B, RTRAF, DTYMK, GNG4, NTSR2, HAP1, RPL39L, CENPU, S100A1, EEF2K, POP7, MAGT1, SEC24D, RASA4, ROR1, CA5A, PPP5C
Column: 40246_2023_543_MOESM2_ESM.xlsx-close_to_significance-Unnamed_1
Caption: The number of significant DEGs (abs. Log**2**)  Additional file 2. Genes which were differentially expressed when mapped to GRCh38.p14 assembly but not when mapped to the T2T-CHM13v2.0 assembly

Paper: PMC10594789 (part 4 of 4)
